Paper: PMC6481883
Source: Rummagene, which extracts columns of genes from supplementary tables. Genes are given as human symbols even where the study used another organism, and not in the table's order.

Column: ppat.1007744.s009.docx-0-Unnamed_0
Caption: Moreover, there are global changes in cytokine abundance when comparing WT and Il1r1-/- mice (**S1 Table**)  Cytokine levels in WT and Il1r1-/- mice during S. aureus osteomyelitis.Femurs from female WT and Il1r1-/- mice were harvested at days 1, 3, 5, 10, and 14 post-infection with 105 S. aureus CFUs (n = 3 mice per timepoint). Femurs were homogenized in CelLytic Buffer MT and the supernatant from the bone homogenate was analyzed using a 32-plex Millipore kit on the Luminex platform to obtain cytokine abundance. The protein content in the femur lysate was quantified using a BCA kit. Cytokine data are reported as the mean pg cytokine/mg protein ± standard deviation, and were compared between infected WT and Il1r1-/- mice using multiple t-tests. * p < 0.05, ** p < 0.01, *** p < 0.001.(DOCX)  Click here for additional data file
Genes (11): IL10, IL15, IL17A, IL2, IL3, IL4, IL5, IL6, IL7, IL9, LIF
